Paper: PMC11048596
Gene lists read by software from the paper's tables and supplementary files (Rummagene). Names were converted to human gene symbols, whatever the organism studied; row order is not kept.

Column: biomedicines-12-00858.nxml-Table_2-Unnamed_0
Genes (18): CXXC4, RPSA, TLR2, NKD1, RPL18A, CER1, SPARC, PTPRA, RPS12, DKK3, FSTL1, BMP2, ACVR1B, BMP4, SENP2, FRAT1, AKT2, RPL19
